Paper: PMC3306280
Gene lists read by software from the paper's tables and supplementary files (Rummagene). Names were converted to human gene symbols, whatever the organism studied; row order is not kept.

Column: pone.0033653.s005.doc-0-For_German_dataset
Caption: at least once in top 100 modules in German dataset and Barrier dataset, respectively (**Table S2**)  Member genes of chemokine signaling pathway present in top 100 modules. (DOC)  Click here for additional data file
Genes (19): STAT3 PTK2B PAK1 CXCR4 JAK2 FOXO3 MAPK1 CXCL10 JAK3 CCR3 STAT1 CXCL11 CRK STAT2 NFKB1 PRKCZ CXCL9 GSK3B LYN

Column: pone.0033653.s005.doc-0-For_Barrier_dataset
Genes (18): RELA NFKB1 LYN MAPK1 ROCK2 CRKL PAK1 IKBKB GSK3B FOXO3 HCK PTK2B RAF1 STAT2 AKT1 RHOA BRAF STAT3
